Paper: PMC11761897
Gene lists read by software from the paper's tables and supplementary files (Rummagene). Names were converted to human gene symbols, whatever the organism studied; row order is not kept.

Column: biology-14-00053.nxml-Table_1-COI
Genes (5): C2, C3, C4A, C5, C6
